Paper: PMC4854224
Gene lists read by software from the paper's tables and supplementary files (Rummagene). Names were converted to human gene symbols, whatever the organism studied; row order is not kept.

Column: can-10-632.nxml--Gene
Caption: IPO8POLR2APTGS2HBEGFST6GALNAC5
Genes (5): HBEGF, IPO8, POLR2A, PTGS2, ST6GALNAC5
